Paper: PMC3495828
Gene lists read by software from the paper's tables and supplementary files (Rummagene). Names were converted to human gene symbols, whatever the organism studied; row order is not kept.

Column: cc-11-3861.nxml--Protein_complex
Caption: develop a better understanding of both the evolution and functions of these ciliary proteins. **Table 1**  Table 1. Summary of the primary components of ciliary complexes with the domain architectures and function predictionsBBSJBTS7BBS13JBTS13JBTS9JBTS6JBTS2JBTS14BBS14BBS1
Genes (27): NPHP3, BBS4, TTC8, TMEM216, MKKS, NPHP4, BBS2, RPGRIP1L, TMEM237, TCTN2, RPGRIP1, CC2D2A, B9D1, IQCB1, BBS5, BBS9, BBS7, TCTN3, TCTN1, NEK8, BBS12, ARL6, TRIM32, C2CD3, CEP76, B9D2, BBS10

Column: cc-11-3861.nxml--Gene_name
Genes (10): CEP290, NEK8, NPHP1, NPHP3, IQCB1, BBS1, MKS1, TMEM67, NPHP4, RPGRIP1L

Column: cc-11-3861.nxml--Alternative_name_by_syndrome
Genes (10): NPHP3, TCTN2, B9D2, RPGRIP1L, TMEM67, INVS, CEP290, CC2D2A, NPHP1, B9D1

Column: cc-11-3861.nxml--GI_ID_human
Genes (13): BBS12, BBS7, BBS4, BBS9, BBS2, MKS1, ARL6, TRIM32, MKKS, BBS5, CEP290, TTC8, BBS10

Column: cc-11-3861.nxml--Domain_architecture_and_mutation_deletion_mapping
Genes (9): BBS2, RPGRIP1L, BBS1, TMEM67, MKS1, CC2D2A, TCTN1, CEP290, TMEM237

Column: cc-11-3861.pdf-6-BBS1
Genes (10): BBS5, BBS9, BBS2, MKKS, BBS7, ARL6, BBS4, BBS10, TTC8, BBS12

Column: cc-11-3861.pdf-6-BBS1_1
Genes (11): BBS12, BBS9, BBS7, BBS5, BBS2, BBS10, MKKS, BBS4, TRIM32, TTC8, ARL6
